Paper: PMC7820243
Source: Rummagene, which extracts columns of genes from supplementary tables. Genes are given as human symbols even where the study used another organism, and not in the table's order.

Column: 41467_2020_20810_MOESM8_ESM.xlsx-Figure_2b-Unnamed_0
Caption: A8 = 0.0009; in d, DPM2 (0.0005), EMX1 (0.0016), PCSK9 (0.0002), and DNMT3B (0.0085). **Source data**  Source data file
Genes (5): EMX1 DPM2 EGFR DNMT3B PCSK9

Column: 41467_2020_20810_MOESM8_ESM.xlsx-Figure_2b-Unnamed_1
Caption: A8 = 0.0009; in d, DPM2 (0.0005), EMX1 (0.0016), PCSK9 (0.0002), and DNMT3B (0.0085). **Source data**  Source data file
Genes (5): C4A C5 C7 C3 C6
